Paper: PMC10027640 (part 1 of 2)
Gene lists read by software from the paper's tables and supplementary files (Rummagene). Names were converted to human gene symbols, whatever the organism studied; row order is not kept.

Column: 10142_2023_1028_MOESM1_ESM.xlsx-S5_Table-Supplementary_Table_S5_Human_gene_targets_of_the_seven_miRNAs_from_miRDB_miRDIP_and_miRTarBase
Caption: genes known for invasion into and egress from the erythrocytes (shown schematically in Fig. **1**)  ESM 1:
Genes (984): SESN3, PGBD2, GHSR, RBM27, SLC52A1, C5orf63, CCSER2, GIT2, RNF4, RGL1, MMP10, BSN, KLHL21, PTK2, DNAJC30, SEC24C, PPP1R3A, PDE1A, FCHO2, GRM7, MFN1, DPP10, ARF1, SLC32A1, IQGAP2, TMEM50B, RRN3, PIK3AP1, JRKL, ZNF280D, MSR1, ATL3, MAP2K4, PTAR1, MARK1, PIK3R3, KALRN, CNIH1, EFR3B, LGI2, SLC4A8, DENND4B, PTGES2, TMEM229A, EIF5, GPBP1L1, KAT2B, KCNC4, ATP2B4, NUFIP2, ANO8, MED19, LONRF3, ZFYVE21, NPAS3, STX17, SLX4, KLHDC10, HIPK3, NOVA1, PCDH11Y, BAHCC1, NOL4L, BTG2, SEMA6D, CDKN1C, GNAQ, USP28, PGAM1, PANK3, MTMR9, MPP7, RORA, MAGEC2, ADRB1, ATP7A, MYO1B, ATXN1L, PPCS, SNAI1, AFAP1, GRHL1, TBL1XR1, KLF2, PCMTD1, BCL2L11, FOXG1, FOSL2, TESK1, CXCL5, GFPT2, RBPMS2, ZNF486, AFF4, NFYB, COL1A2, WDR20, LYST, GPR158, AIFM1, ANKRD13C, RAB23, CTTNBP2, MYLIP, MBOAT2, SLC9A2, WDFY3, ZNF17, AIDA, HPS6, NETO1, PPP1R12A, COL5A1, PALM2AKAP2, SLC12A2, C19orf12, SLC4A7, CCR9, TRIP11, MPP1, KCND2, GPM6A, SHOX, SEC24A, ITM2B, RBFOX2, ARPC2, WDR81, KMT2E, ACOX1, ERGIC2, ZFC3H1, SLC7A6, SNX2, KCNJ3, SYN2, RUNX1T1, MCL1, SLC17A6, ALKAL2, FSTL1, TMEM87A, DAB2IP, MINAR1, TRIM36, PDZD8, TECPR2, MAPK8, NOL7, ADAMTSL1, SLC6A17, GLCE, DAAM1, MTFMT, ZBTB20, NCOA3, ADAM19, LHFPL2, FAR1, SLC25A36, ODAPH, COX20, SFMBT2, EFNB3, KLF6, CHKA, CHRM5, AGO3, NOTCH1, NAV3, SPTBN4, P3R3URF-PIK3R3, RIMBP2, SORCS3, GLYR1, NFIX, ARHGAP29, DSCAML1, C5orf24, GOLGA8J, SCN3A, CIC, TRIP12, ENTPD1, STEAP2, GATA6, AGPS, MS4A2, ITPR1, SLC1A2, TPCN1, LUZP1, TCF21, NAGA, CALN1, STK39, SLC5A7, PUS7, PPP1R12C, DCLK2, MEF2D, LSAMP, RAP2C, GPR137C, RBL2, OSBPL5, RGS7BP, TBC1D8, TEAD1, FBN2, PLEKHG3, DDX3X, ADAMTSL3, HERPUD2, EPS8, PSMD14, PRKAR2B, ATP8B1, RNF141, PBLD, ADGRB3, PCDH11X, ATXN7, MMAA, PAX9, PFKFB4, AFF1, RGS3, FAM117B, PDXDC1, TYW2, CDKL5, NHLH2, LIN54, TSSK6, SETD7, ADCY3, FRMPD3, TAFA1, SEC31B, GOLGA8A, WWC1, CNEP1R1, RPS6KA4, MTHFD2, MFHAS1, DPY19L4, TMSB4Y, KLHL11, FRS2, TET2, NSMAF, SERINC5, PLGLB1, SENP6, MYH3, FASLG, TWIST1, BCL9, FBXW7, FKBP1A, RNF44, SOCS6, MICU1, NOX4, PTAFR, PEPD, TNRC6B, BCL11A, RNF11, SLC45A4, NECTIN1, GOLGA8M, KBTBD8, PRAMEF1, ZFAND1, SLC9A1, FAM133B, EPC2, SELENOT, PTPRD, PLXDC2, SAR1B, ATXN1, FAM24A, MAN1A1, ASB5, CHST1, RFX7, WWP2, ADGRA2, DDX3Y, SPRR2E, VPS54, PER2, KRT1, NRG1, CUL3, HNMT, RNF180, TRAK2, P2RY13, ADAM10, HAPSTR1, ARHGEF17, ZNF124, TMEM119, TWF1, ANKRD44, TMEM143, EID2B, NKX2-3, KCNN3, ATG14, BAZ2B, NKX2-4, PDZD2, HS3ST5, ZDHHC3, HIPK1, ZBTB18, MARCHF6, TMEM267, GATA2, RYR3, KMT5B, PCDH9, IL36B, GID4, PRDM15, DPF3, PCOLCE2, ANKRD28, SLC25A16, FZD10, HAS2, HIVEP1, NRF1, CADM2, NRK, CDKL4, NFIC, NFIA, PTEN, ITGA6, CPNE8, HCN2, ARRDC3, FAM110C, MGLL, GNPDA2, CNDP1, AXDND1, PFN2, PANK1, NSF, FHIP1B, SPRYD4, SLC11A2, IBTK, ZNF512B, ELOVL4, RASSF3, CAVIN2, CRHBP, NEDD4L, TBC1D19, TPPP, SYNJ1, PDS5A, IRS2, FNIP2, FARP1, NFATC2IP, RPL15, ST6GAL2, TOB1, KLRF1, HECW1, FHL3, NSMF, TEX2, TRIM6, DNAJC27, SLC30A7, LRATD1, NCAPH2, SGK3, PAXIP1, CEP41, DOK5, REV3L, SMAD7, FBN1, IBSP, PLEKHM1, FAM110B, DTX2, PEAK1, NEFM, LRRC4, ZDHHC21, LDLRAD4, CNTN4, TMEM184B, ZNF140, PPP1R37, KCTD2, GATAD2B, PITPNC1, PLD1, KCNK10, LRP1B, FXR1, USP9Y, UBE2Z, GAA, HAS3, SMURF1, ABCG4, MARCHF4, PALLD, ANKIB1, CDC42BPA, PCYT1B, JPH2, NFIB, LMBR1L, SEMA3A, SRPRA, DMXL1, NFYC, CCNJL, PLEKHA1, CD69, SLC7A11, DSC2, CPEB3, DNAJB9, CNOT6, SGPP1, EGR2, PTPN14, MAST4, C8orf44-SGK3, MRTFB, DOCK9, PTGER4, RPL9, SNAI2, LRRC38, ATP2A2, ARK2N, DUSP5, RAP1A, TMEM255A, TULP4, AHCYL1, GLRA1, HBS1L, FBXO28, RGS17, PHTF2, DESI1, SLC5A12, MYCBP2, SPOCK2, ATRX, GRK5, PTF1A, APH1B, SIRT6, TTC17, BMPR2, CXXC4, TLR4, PKDCC, KLHL15, ERC2, SERTAD2, GOLGA1, REXO1, NCKAP5, SYNPO2, MAFK, GRIA1, PAX3, KIF5C, ZNF716, ELOVL6, MAP3K20, NHERF2, EXOC5, CCNE2, LATS2, NIPAL1, TRIO, KIF3B, FRYL, HYCC2, PAXBP1, ANP32E, RPL37, PCGF3, RHPN2, PTPRK, FNDC3B, IL33R, CPEB4, XPNPEP3, MOB3A, ANGPTL2, MMP16, SV2C, YTHDF3, DKK3, ZNF230, PRSS12, MAN2A1, CDH10, SSBP2, ZFHX4, GIGYF2, FAM81A, ZNF521, RRBP1, GNB3, PTGFR, SNAPC1, CHCHD10, KLF12, ERBIN, GRIA3, MAP7D3, C21orf91, BCAT2, SEL1L3, FHIP2A, COL27A1, LMO2, VWA5B2, USP44, DCP1A, RABGAP1L, INSIG1, SNN, SOCS5, NECAP1, ITGA5, MTDH, AXL, QSER1, CXXC5, FAM47E-STBD1, UBASH3B, TSC1, PITPNM2, LIMCH1, ZNF224, NEFH, ROBO2, COL11A1, CIDEA, RPL22L1, DUSP6, LRCH1, USF2, SIM2, ZNF532, PDE10A, TRAM2, GALNT7, SNAP47, PAPSS2, SMAD6, DUSP10, SLC39A6, GOLGA8R, ARFGEF1, TPBGL, PRKCE, APPL1, ZFHX3, IPO5, TENM1, RNF38, ARHGAP24, IKZF1, PTPRO, SETD5, FOXN3, GRIP2, MYO5A, AADACL3, APBB2, STYX, CPLX1, UVRAG, FUNDC1, NIPBL, ZNF827, SLC6A1, CCNC, RSBN1, AURKA, SLC24A3, SZRD1, HES2, KLHL14, ACTC1, HDAC2, SCUBE3, FAM20C, VDAC2, RIC1, ZC2HC1A, DSTYK, SCRG1, HERC2, PLEKHB2, CBFA2T3, CSMD3, CREB3L2, DOCK5, UGP2, RAD21, GPC6, SLC4A10, YIPF4, ABHD13, TRIP13, TMF1, EIF4G2, FDX2, UBXN4, ZNF597, SYNDIG1, GRAMD2B, FNBP4, C7orf25, CPEB1, FAM135A, DPY30, TRIM33, IL6ST, S1PR1, ITGA8, PEX5L, RAB14, CLEC16A, TOB2, EIF5B, SLC39A12, SBNO1, PIP5K1C, CPEB2, KIFBP, MCOLN2, LATS1, ANKRD12, SLC25A32, BTG1, PIKFYVE, RFX1, PRDM13, CASD1, NEO1, USP45, MIA3, FNIP1, IFIT2, SH3D19, VEZF1, BCAT1, FMN2, TNFRSF13B, TSTD2, SATB2, RIF1, KLHL29, C2CD4C, GTF2A1, ZNF804A, CABLES2, CCDC89, N4BP2, ARRDC4, CD2AP, DACT1, ZDHHC5, NR4A3, CLTA, NLK, LRRC1, ARMC1, ZNF721, E2F3, NSG1, RAB3C, TRHDE, NUP43, MARCHF8, B3GALT2, ELOA, SOX4, SRPK2, G3BP2, VSIG10, PAPOLB, CCT6A, LPP, FMR1, MIER1, ATOSA, TRIM44, COL19A1, NEFL, RBPJ, HNF1B, CHD9, ZNF776, ARID1B, NRG4, HAND1, LPIN1, CABS1, CES5A, DDIT4, ZNF595, TAGAP, TTC14, EDEM1, AQP8, TMCC1, PIK3CA, RAB8B, GOLGA7, SFXN1, GRAMD1B, TNPO1, P3H3, CDK16, GAS2L3, CNOT4, SLC37A3, MTF1, CXADR, SNX13, QKI, ADAM23, RAPGEF3, GDF11, CLCN5, LIN28A, KIF5B, NAA50, BTLA, DNAJB12, BRMS1L, STEAP4, PIP4K2C, FRY, PITPNA, KIAA0825, TOR1AIP2, ADAMTS3, ARFGEF2, PPP1R9A, SLC38A11, PNISR, JARID2, SOSTDC1, EPG5, STRN, ASPH, PCK1, DCX, VASH2, KLF8, ROBO1, ADM, TBC1D12, TTC28, EOMES, HNRNPU, ZNF24, SLITRK5, POLK, GAP43, DNAAF9, CLDN11, PAIP1, TGIF1, SERTAD3, ZBTB46, ZEB2, SORL1, PIAS1, USP36, RAP1B, XRN1, GOLGA3, SGK1, ITPRID2, SYT1, AFF3, COG3, EZH2, ZNF385D, STARD13, TP63, SLC39A8, BPHL, VPS4B, HOXD10, GPR180, TFDP2, DCAF6, EVI5, RPS6KB1, ATP6V1B2, SOX11, REST, SLC38A2, ZNF711, DBT, PPP1R1C, XYLT2, PHLDA1, SESTD1, PIK3R1, DENND1B, TENT4A, AGGF1, CAMK2A, FBXO33, FOXN2, KLF4, TENT4B, NPNT, ULK1, GOLGA8B, IGF2BP3, ME1, CEP135, IMPA2, CDC42, TFAP2E, BLTP1, EMB, IKZF2, LAMP2, DYNLT3, MOSMO, SCAF11, RANBP9, TBX3, MAP1B, PLGLB2, GRID2, MMD, ATXN3, CEP350, EFR3A, CUX1, SKI, ZNF385B, FAAH2, WASL, SPMIP1, UBE2W, SH3PXD2A, MYO18A, CBLN4, MFF, KCNK3, RNF157, PRDX5, CELF2, OPRM1, NF2, LOC102724428, MOAP1, FECH, UCHL5, EDAR, DUSP1, CHM, PIK3CB, CCDC186, SLC9A7, ASB7, PCTP, C6orf62, OXSR1, ITGAV, EDEM3, SNAP91, JMY, PRRC2B, CDCA7L, TACC2, MYH9, EN2, TAF1, C11orf24, MGST1, JOSD1, HMBOX1, ELK4, SIK1, MORC3, HAND2, IDH1, APOL6, GEMIN2, C2orf69, OTUD6B, AZIN1, ARPP19, ASPN, RNF217, LRRC20, OTUD3, FOXP1, SLC10A7, TTC9, STRN3, PHLPP2, PTPRJ, DYRK2, MACIR, PCDH7, KLF5, PDS5B, CHIA, ZNF287, CHMP7, FAM13B, SMU1, SCAI, PHF3, MBNL3, NPC1, CLEC3A, LRRC8D, RIMS2, DUS2, SPRR2B, CFAP263, BCL11B, TRAF3, CHSY3, TEF, SPHK2, INAFM1, PIAS4, ZNF469, KCNA1, TCFL5, OTUD4, RSRC1, BSDC1, RBM47, APOBEC3F, HDAC9, CACNA1I, COL12A1, GOLGA4, CSMD1, PLCL2, ADO, SLC12A5, FHL2, SRSF3, GOLGA8O, ING2, PAPOLA, EPHA8, ESRP1, CHST7, PPARGC1B, SCN8A, FGF2

Column: 10142_2023_1028_MOESM1_ESM.xlsx-S5_Table-Unnamed_2
Caption: genes known for invasion into and egress from the erythrocytes (shown schematically in Fig. **1**)  ESM 1:
Genes (1403): SMAP2, TMEM160, ELOF1, GPHRA, IFT22, CREB3L2, EPM2AIP1, DLX6, NFE2L1, RASA1, LASP1, DDX3X, NLE1, KPNB1, COL4A2, SRPRB, DDX17, MED16, CISD1, NCDN, KPTN, CYBRD1, YIPF5, PLEKHA1, DDIT4, KLHL3, CARS1, GIT2, AP3S2, SV2A, DUSP11, KIF1B, MAPK1IP1L, TXLNA, DNAJA3, PBLD, GHITM, PPP6R2, COA7, GID4, TRAM2, RPL11, MCL1, MYBL2, CLTA, NDUFA7, SART3, RAB8A, CDC20, RCAN1, FLCN, BCS1L, LARS1, NUCKS1, H2AC8, GXYLT1, NUP205, ITPR3, HADHA, BRD2, NSFL1C, TMA16, POLR1F, EIF4EBP1, IKZF1, KIAA1549, HSPA1B, RARS1, CCNB1, HNRNPM, ISM2, RIC8A, REL, DNMT1, SKIC3, WDR19, DBT, GATA3, ITPR1, TECPR2, PTPN13, SNN, CDK5R1, NFYB, HNRNPLL, SCARB2, DYRK1A, CRTC3, MRPL32, RRN3, SLC12A5, PIP5K1C, SIN3A, FTSJ1, GNPNAT1, ZNF721, PNO1, OR2A4, PLEKHB1, MYH9, SHOC2, SF3A3, C17orf75, SLC7A11, CHCHD10, BTBD7, FCHO2, DYNC1LI2, RSBN1, PIK3CD, CCDC181, KLHDC10, EID2B, ZNF607, OCIAD2, EGLN2, DCAF16, JAG2, WEE1, KANSL2, AGBL5, DAB2IP, MEF2D, HDGF, YWHAQ, ZNF75A, PAIP1, ZNF417, IQGAP1, NOL4L, IFT54, UBXN4, AAGAB, MYL6, TATDN3, TRAF4, CBFB, VPS4B, PPP2R1A, UBE2R2, MRS2, PRKCA, GUF1, TBC1D9B, IER3IP1, SHPRH, PTGES2, SCAF8, NIBAN2, XKR7, TMUB1, ZFYVE21, IK, CAMTA2, SMC1A, KIF20A, KPNA2, POLI, ADAM10, RELCH, QSOX2, ATM, DENND2C, HS3ST3A1, MFN1, AGO4, RABGAP1, ELF4, LARP1, SUCLG1, KIAA1958, TRMT2B, BTF3, HMGA2, PLCXD2, RSPRY1, AHCYL1, ORC5, POLR2I, GAK, MOAP1, H2AC4, ZNF224, NPTN, TTL, JOSD1, POR, HSD17B10, HIPK3, MCCD1, RPLP1, SLC9A1, RPL15, ADRM1, FASLG, RBSN, PTBP1, SNRPD1, GALNT7, ABCA3, EIF3B, BTG2, MAP1B, CBX2, FBXW2, ALDH9A1, RTCB, PHLPP1, RNF40, TPD52L3, DHX8, ALKBH4, PMEPA1, FAM168B, SLC25A3, PRXL2C, CCT7, PIP4P1, TMEM184B, ATXN7, PTGR3, TUBA1C, SMARCA5, F11R, EIF3C, DCTD, CAPZB, CIC, ENOPH1, CYP4V2, NSD2, GOLGA8J, FAR1, RPS14, RAB3D, HNRNPA2B1, ZIC5, PER2, KANK2, WIPF2, ITGB8, BCL9, TMEM161A, PPP1R12C, HYCC2, GLOD4, PHACTR4, RNF128, SARS2, NECAP1, PSMB1, PWP2, LMNB2, CBX6, ZNF460, RNF103, DAZAP1, MEN1, FYCO1, CHCHD5, KLF4, SMC3, LRP6, MIGA2, SNRPE, H2AC18, SERTAD3, TEX10, FZD6, PAWR, C5orf24, TOB2, SMAD6, GRAMD4, POGZ, C11orf24, SNU13, RPL18A, KDSR, RP2, TCHP, COX20, GSTP1, ATP1A1, PDIK1L, SPOCK2, NOC2L, POLQ, AMMECR1, GAA, BAK1, GTF3C2, NEK2, ERGIC2, CAPRIN1, SOX4, NDRG3, CPEB2, WDR26, MYO5A, TKT, ELAC2, SHISA5, NDST1, TOB1, PRRC2B, HEATR6, RXRB, SLC10A7, SREBF2, MKI67, SMU1, RPL22, GARNL3, ACAT2, MAML1, CCSER2, CBX5, C1orf35, SUGP1, RBMS2, FKBP9, HSPH1, PRRG4, LIMD1, BICD2, DHRS3, GGA2, MRPS16, RAB11A, GLO1, PABPN1, WDR81, PURB, NRAS, CBFA2T2, AMOTL1, EXOSC6, ACTR1A, CLSPN, SHC3, CELSR1, COG3, SURF6, IPO7, IFT172, ZDHHC21, ARHGEF25, CKMT1B, TAOK2, ANKH, TMEM44, BMP8A, NPLOC4, SLC25A44, BCL11B, RLIM, FLYWCH1, FKBP1A, RPS3A, HELQ, DDX23, SMG1, ZNF703, ABHD2, WRNIP1, RANBP2, STARD7, RIOK1, ZFP62, OGFR, ARF1, OTUD6A, DMXL1, FLNB, NIBAN1, CYB5R3, PPIC, UBR1, GGCX, KHDRBS1, HOXC8, PDIA4, DNAJC27, GNG7, DDRGK1, MRPL3, CIT, KLHL14, CLTC, MTF1, RPA2, TMEM33, TEF, MINK1, EPHA7, BMAL2, FKBP8, EDC4, RBBP7, GEMIN2, CCNI, EIF2B2, MTMR14, SETD1B, FHIP2B, ARPP19, ARHGDIA, HEATR1, COL4A1, CEP97, SRFBP1, VMA21, STAG1, CCND1, AKAP10, TBL1X, SZRD1, BCL9L, RAB7B, ARCN1, TET2, KHNYN, NCAPG2, RPAIN, RBM28, GEMIN6, MYC, MRPL19, GOLM1, ETFA, DIAPH1, P4HB, HMGXB3, BLMH, PDCD6IP, MYCBP2, UCK2, PTGFRN, ATP7A, LONRF3, RPRD2, FKBP4, TFPI, ZNF622, TTLL7, NUDCD3, ARPIN-AP3S2, HAUS1, HSPBP1, HSPA8, RPL39, SNX9, ANKIB1, ARPC2, TPRN, RHOT2, ASS1, SERTAD2, ME2, FBXL19, LAMP2, KIF1A, FBXO45, RANGAP1, ZNF420, RBM27, NBR1, CDK9, NIPSNAP2, DHX30, MAN2A1, TXNDC15, NOTCH2, NSF, POTEG, ZNF383, RBFOX2, UCHL1, METTL16, PSMD11, EDEM1, ZNF687, DNM2, RPS23, NAB1, DUS2, PA2G4, GAPDH, LTBP1, GOLIM4, FBXW7, TLN1, DNAJC30, KIF2C, PAFAH1B1, PHLPP2, NKAP, MFSD1, POFUT3, LDLR, LRRC37A2, USP13, DDI2, EARS2, ERGIC1, NACC2, CDC5L, ESR2, WDR37, RAD51, HOXA13, MYO6, H3-3B, IBTK, COPS6, ACACA, CLDND1, NR1H4, ZNF98, EIF2S3, SAP30, GTF3C1, LMBR1L, FCSK, BRCC3, TUT1, CDH1, TOR4A, CDC25A, METTL2A, TPPP, GSK3B, CHEK1, BCL2L11, SIPA1L1, AP2B1, SH3PXD2A, ZDHHC24, RPL3, POFUT4, RPS28, ZNF629, ESD, RBM10, PBX2, ABCF2, PRPS1, MFF, UBAP2L, PCNX4, ANKS1A, PSMD2, IGSF1, F8A3, ASAH1, NUCB1, IRAK1, EEF2, NTPCR, RPS24, GTF2E1, KPNA6, CNOT4, STX3, PHTF2, ABHD15, AK2, RCC2, UBE2Z, RAD23B, NUP210, KIFC1, RPS8, ATP5F1B, VCPIP1, ZNF772, BBX, YIF1B, ATG16L1, NUCLEOLIN, CHTOP, PCBD2, LETM1, ACADS, MTFP1, STAT2, MAU2, BTRC, SRRT, DNAJC21, SESN3, RGS5, SCYL2, CYRIA, PLXNA3, CTSB, TNFRSF10B, TSPAN18, WDR18, NDUFA5, RAVER1, KANSL3, MAP2K4, SLC25A36, ZNF84, CYP7A1, CCNE1, TUBB, DHRS7B, TRMT61A, PURG, AP3D1, MTMR1, MAPRE1, IPO4, KCNC1, TNPO1, PDXK, EIF3I, C12orf57, DOP1B, MKRN2, SACM1L, STEAP3, BRMS1L, CPEB4, MCM7, PFDN2, SRPRA, SLC39A6, WDR6, CDK16, TRAPPC13, USP31, FKBPL, AP5Z1, SCLY, SCD5, TLR3, MUC21, COX4I1, AMD1, ZNF598, TULP4, HIP1R, CDC6, POLE, CEP20, TFAM, PSMD5, FAM20C, SMARCD2, VHLL, H1-10, HERC1, OSBPL2, MAP4, RPL8, SAFB, SACK1G, H3C4, TMF1, SF3B3, LRRC27, RORA, PPP1R3D, XPR1, MAPK9, PTS, SLAIN1, ZNF157, RUVBL2, EIF3K, DENND6A, KCNC4, MIA3, MRPS21, KMT2D, MSL3, STMN3, FOXN2, SLC12A4, GFPT2, BRF1, UVRAG, CNNM4, PDS5B, MPG, TWF1, H1-4, TMEM239, SIRT1, ORC6, SEC14L1, WDR83OS, EZR, EMD, GRAMD2B, MRPL9, PXN, UBE4B, ZNF267, DENND5A, CD276, RASA3, ARFGEF2, ZNF276, ZNF354B, C21orf91, TRIM36, GOLGA8A, PIGS, FAU, FNDC3B, GCNT3, NXN, SMAD4, EIF5A2, CHN1, CDC37, LAMC1, SGK3, RIOX2, RASAL2, INSIG1, MYO1C, SELENBP1, INCENP, TBC1D8, AURKA, HIPK1, SKI, KATNIP, CTNNBL1, STAT3, UQCRFS1, NDUFV3, GATAD2B, TRIM28, CHAF1A, MACF1, GTF2A1, UBE2H, VANGL2, QSER1, PKM, FAM3A, PARK7, TAX1BP3, POMGNT1, CARM1, ELOVL6, UNC13B, ATXN2L, SLC7A1, KIAA1671, CTLA4, DNPH1, VBP1, H2AC6, TTC5, TAF8, USP9X, EP300, KLHL18, HMGCS1, ZNRF3, MAST3, TUBB4B, EIF6, TUBB3, ATF7IP, TMEM41A, CYTH2, QNG1, CUL5, TGFA, ZNF492, CDC27, RECQL, PARD6B, RRBP1, SREK1IP1, FLNA, SAP30BP, GOLGA3, PON2, MBD2, IL17RA, E4F1, STEEP1, ALG14, CAD, ZNF503, CERS1, CDK11A, FGF2, RBPJ, PLA2G4F, UFSP2, CCL8, SLC25A16, TIMCC, RNF4, RPS25, MKNK2, CHST1, SLX4, ERAP1, BID, ANKLE2, RPS5, ATOX1, GOLGA8B, BAHCC1, CFAP263, RBX1, DUSP5, PFDN6, MYO19, PPP1R3G, ATP2A2, PELP1, IRGQ, CIDEC, UBAC2, FMN1, KIF18B, ZNF551, MYO1D, XYLT2, MTMR10, ATP13A1, RHEB, TENT4A, PHF12, OSBPL8, MED29, CNOT1, DDX6, RPL24, SHMT2, EIF4B, RCN3, HACD4, TPT1, NCAPH, ARL2, PGPEP1, CEP85, PPIL1, ZBTB8B, SGPP1, ARRB1, PIK3AP1, TSPAN31, NPM1, FASN, APOLD1, GOT2, SLC33A1, KLHL36, FXR1, PLEKHH3, SELENOT, PTAR1, MAPK8, CXCL16, MCF2L2, FAM135A, NUP43, XPOT, MED7, TUBB2B, PANK2, SEC24A, PKDCC, SPTLC1, ZNF776, SHE, CDK1, HBB, FAM91A1, AURKB, MAVS, CPEB3, H2AC12, MRGBP, NAA25, U2AF2, PPAN, CD226, RPL23, SLC39A14, RABGGTB, EIF4G2, ADAMTS1, CACUL1, PDLIM1, NFATC2IP, UGDH, SYNPR, SLC3A2, AFDN, TOM1L1, XPO1, KLHL27, APPL1, TIRAP, KLC2, FRAT2, GOLGA4, OPA3, FKBP14, SNRNP70, ATP2B4, MDM2, HSP90B1, PHF13, TNFRSF13C, CPTP, OPTN, ESRP1, TSR1, RNPS1, MCM3, SETD5, H2AC17, DDX56, IFITM1, PFN1, LY6G5B, RAD21, CTC1, EFTUD2, LXN, NMD3, EPB41L3, SUPT5H, KIF5B, B4GALT7, CCAR1, CHCHD2, XTBD1, ZFYVE16, CD2AP, CDKN3, SNF8, KLHL11, C1orf174, AGO1, RANBP6, ALKBH5, MYLIP, ZBTB34, G2E3, DHTKD1, SNX10, CARD6, FAF1, TPM3, TANK, KCTD7, TRAP1, MLF2, ARID4B, NKAPD1, PPP1CC, RNF121, EFNA5, SLC25A38, CLNS1A, ANP32E, HCFC1, USP28, ITPRID2, ACAA1, SCML2, TLR10, PCBP2, ZFC3H1, CNEP1R1, SRF, ZNF277, MT-CO1, ZNF317, EVI5, SUPT7L, GABARAPL2, CRTC2, PRR12, NFIB, ZFYVE26, IARS2, PCMTD1, SARAF, ITGA5, ZNF264, SERINC1, EXOC5, MYH2, OTUD3, ANXA11, SPEN, SPATS2L, APOBEC3F, AARS2, NHSL1, ELP1, ARGFX, ZNF282, AHCYL2, PSME3, POLR1G, DHX16, TUSC2, LDLRAP1, DOT1L, NADK, GPBP1L1, PPIB, CSTF2T, EIF3G, NUFIP2, ZNF785, THBS1, WDR1, ZNF695, NLRP9, AGMAT, GDPD5, EIF4EBP2, ASGR2, KLF2, ALMS1, MYBBP1A, CD69, NKX3-1, DSTYK, HDAC1, C6orf62, PKNOX1, HNRNPF, RBL2, OAZ1, EEF1A1, ZDHHC5, TRIP12, CKB, GPX3, CASKIN1, SSX2IP, DCAF12, ATP5F1A, CLIC1, ZBTB22, RPL7A, HDAC2, MYZAP, CCDC57, BLTP2, TACC1, DDAH1, G3BP2, CES2, MYEF2, PTK7, RRP9, DCP2, KMT5B, TYMP, ATAD3A, ZNF134, VARS1, BMPR1A, BAG6, GAN, ARID1B, KCTD5, C2orf69, PPP1R37, DOCK9, PSMA4, DYNC1H1, PDZD8, CCDC186, PPARD, FHOD1, RAB36, YBX3, SURF4, DNAJB12, GNAQ, PITRM1, TOR1B, OSMR, KDM6B, CYP2C19, IGF1R, ACLY, VPS54, CMTM6, SH2B3, PAX9, SCAF11, PDAP1, RNF2, RCC1, REXO1, ATXN1, PYGL, TBCEL, ACTB, SLC25A32, ZNF430, TRAPPC11, TANC2, CAMKV, MRO, ARID1A, DAND5, CCSAP, GLYR1, TCOF1, B4GALT2, PTGER4, PSMG3, PKN1, KAT2B, KPNA3, EIF2AK1, AXIN1, MFN2, TUFM, NARF, H4C3, NT5DC3, CD59, ENTREP3, RPL13A, GATAD2A, POLR2L, RPL9, CSPG5, NUGGC, ETV6, ZNF507, SOCS5, MYO5C, GULP1, KHSRP, LAX1, STK4, TMED9, CDC42SE1, ACTC1, CNOT2, PPCS, SCARB1, HLA-E, CA5B, DHCR24, BCAT2, TMCC3, PDE4DIP, LILRA2, DNAJB9, NDUFB10, HOGA1, ABL2, IPO5, GBP4, WASL, SRSF5, KAT2A, ICAM1, ZNF17, TGFBRAP1, BTAF1, LPIN1, PPP6C, ORAI2, CCDC171, HSP90AB1, OTUD7B, CCNQ, NFKB1, CNIH1, CC2D2A, COX18, PTP4A2, SPRYD4, SETDB1, CLN8, SLC6A8, TESK1, EDRF1, DDX5, CRBN, HECTD1, DENND4B, NRXN3, ZC3HAV1, SLC25A33, PSMC3, RNF123, URB2, NEMP1, TUBGCP2, GANAB, RFFL, AGPAT5, KLHL15, PSMF1, ATP5PF, PGAM4, CTDSPL, CDV3, EFNB1, E2F3, YIPF4, NSMAF, HMGB1, PRR14L, FNIP1, ZNF850, SPCS3, BSG, POP4, R3HDM4, HIVEP1, SMAD7, LRIG1, PLCG1, EBP, ZNF24, EIF1, UPF2, TTC7B, RPS10, ERH, RAB8B, RTL10, MCOLN2, SIK1, TLE3, PITPNA, NPY4R, IL6ST, MRPL2, SOX11, TERF2, MORC3, APOBEC3C, DTWD2, THUMPD1, DTL, RPL27, NTHL1, STK25, HP1BP3, BAZ2B, AEN, ELOB, MED19, ELOA, NF2, DIDO1, LSM7, GRAMD1B, TRIO, CACFD1, METTL2B, SYNJ1, BPTF, ATP11A, BFAR, SLC20A1, KIAA1586, PSMB6, MLX, BLTP1, COL18A1, PEAK1, KLHL42, LCOR, CTTN, CYP20A1, HMGCR, ENO1, XRN1, GABPA, CORO7, DEDD2, PPP2R2A, CCDC86, TRAPPC2, ZCCHC2, PPP4C, TENT4B, AIDA, ZWINT, PFKM, AUP1, DYNLL1, GATA6, PTPRJ, PRC1, MPP1, ZC3H18, WNT5A, TP63, SCD, CBR1, HES1, MAFG, CD2BP2, RPS15A, PEBP1, PCGF5, TGFBR2, SASH1, HGH1, IRF2BPL, PTEN, CSDE1, DIPK1B, PRPF8, KDM3B, DYNLT3, QTRT1, BLTP3A, PRELID1, SUCLG2, MAP3K4, NPC2, CCDC6, MDN1, ENTHD1, TENT5A, PITX1, EHBP1, PSMD3, NUP155, ZFHX4, NAPRT, USP10, CPLANE1, CASD1, KIFBP, JMJD6, TFG, BCAT1, COPG1, EPHA4, SIN3B, DDX39A, TTC32, REV3L, TALDO1, SLC2A6, GCHFR, ILF2, CD180, OGT, MAP3K6, TONSL, EPHB2, C1GALT1C1, TNRC18, MTHFSD, RRM1, DUSP10, ZNF174, CHST9, HOXA5, MBNL1, MEF2C, KDELR1, SLC4A2, CUX1, ZMYND8, POLR3A, ZSCAN12, NEK6, LHFPL2, H3-5, TSC1, RPS15, BMPR2, RNF44, GM2A, CPSF6, VDAC2, POLRMT, IKZF2, CBS, MECP2, ZC3HAV1L, SLC37A3, RNH1, PSMA7
